Paper: PMC11954243
Source: Rummagene, which extracts columns of genes from supplementary tables. Genes are given as human symbols even where the study used another organism, and not in the table's order.

Column: 12859_2025_Article_6111.nxml-Table_8-BRCA
Genes (8): AGR3 CCDC170 ESR1 FOXA1 FOXC1 GATA3 RAET1L TBC1D9

Column: 12859_2025_Article_6111.nxml-Table_8-Unnamed_3
Genes (7): MTUS1 PLVAP PRDM16 SLC22A23 TSPAN5 UBE2N VEGFA

Column: 12859_2025_Article_6111.nxml-Table_11-Dataset
Genes (10): AGR3 CCDC170 ESR1 FOXA1 FOXC1 MTUS1 PLVAP PRDM16 TBC1D9 VEGFA
